Gene lists read by software from the paper's tables and supplementary files (Rummagene). Names were converted to human gene symbols, whatever the organism studied; row order is not kept.

Genes (17): NDRG1 CBL EPS15 RABEP1 CLTC FNBP1 DNM2 COPB1 CBLC ARFRP1 PICALM CBLB VTI1A SH3GL1 CLTCL1 MDM2 HIP1
Column: 41388_2026_4019_MOESM8_ESM.docx-0-Gene

Genes (8): TSG101 VPS4A VPS37A AP2M1 PDCD6IP GAK CLTC VPS4B
Column: 41388_2026_4019_MOESM10_ESM.docx-0-; 41388_2026_4019_MOESM11_ESM.docx-0-

Paper: PMC13723413
